Paper: PMC12837101 (part 7 of 7)
Gene lists read by software from the paper's tables and supplementary files (Rummagene). Names were converted to human gene symbols, whatever the organism studied; row order is not kept.

Column: 13287_2025_4843_MOESM8_ESM.xlsx-RGC_lineages-gene_short_name_1
Genes (362): AASS ACAP1 ADA ADCY2 ADD2 ADM AGTRAP AIF1 AKAP1 ALPL ANKZF1 ANOS1 ANXA11 AP1M2 APOBEC3C APOC1 APOE ARFGEF3 ARG2 ARID3B ASS1 ATP13A2 B3GALT5 B3GNT7 BBS9 BCAS4 BCAT1 BCKDK BEX1 BOK C6orf132 CACNG8 CAMK2N2 CAMKV CAVIN3 CBR1 CCL26 CD74 CDA CDC42EP2 CEBPZOS CERS1 CERS4 CFAP95 CGNL1 CHGA CHST7 CKMT1A CKMT1B CLDN10 CNMD COMTD1 CORO2A CPVL CRACR2B CRIP3 CRIPTO CTSC CTSD CXADR CYB5R2 CYBA CYP2S1 CYTL1 DBNDD1 DDX41 DGKZ DHCR24 DHCR7 DIAPH2 DMKN DNMT3B DPEP1 DPPA4 DPYSL3 DTX2 DUSP5 DUSP6 ECSCR EDNRB EEF1AKMT4 EGFL7 ELOVL5 ENPP1 ENTREP1 EPHA1 EPHX1 EPHX3 ERBB2 ERVMER34-1 ESRRA ETV4 FABP3 FADD FADS3 FAM124A FAM222B FASN FDXR FGFBP3 FGFR1 FGFR4 FHL3 FKBP11 FKBP1B FLII FLT1 FOXA3 FOXD3 FOXH1 FOXN3 FOXO1 FRAT2 FSD1 FXYD5 FZD7 GABRB3 GAL GCHFR GDPD2 GFPT2 GMDS GNG4 GPC4 GPR160 GPR176 GRAMD1A GRB7 GRM4 GRTP1 GSDMD GSTO2 GYPC HAGHL HAPLN3 HAS3 HDHD5 HERC5 HK1 HLA-A HLA-C HMOX1 HPS1 HSD11B2 HSPA2 HTATIP2 ICAM3 IDO1 IFITM2 IFITM3 IGFBP4 IGSF21 IGSF8 IL17C IQGAP2 IRAK1 ISG15 ITGB5 ITM2A ITM2C ITPK1 JARID2 KAT7 KCNK5 KCNS3 KCTD14 KDR KLKB1 KRT18 KRTCAP3 KXD1 L1TD1 LAD1 LARGE2 LCK LDB2 LDHA LGALS1 LHPP LIN28A LINGO1 LLGL2 LONP1 LPCAT1 LPL LRIG1 LRRC61 LRRC8A LSR LYN MAP7 MATK MDFI MFGE8 MFSD2A MGST1 MIB2 MID1IP1 MMP25 MMS19 MSMO1 MTFP1 MUC3A N4BP3 NACC1 NET1 NFE2L3 NLE1 NLGN4X NMRK2 NOA1 NPW NQO2 NR6A1 NSG1 NT5DC1 NTS NUDT22 ODAD3 OSBPL10 P3H2 PAK1 PCDH1 PCOLCE PCSK9 PDLIM2 PFKP PGAM1 PGM1 PHC1 PHLDA1 PIM2 PIPOX PITPNC1 PLA2G3 PLA2G4C PLAC9 PLPP2 PLTP PODXL POLR3G POR POU3F1 POU5F1 POU5F1B PPM1J PPM1N PPP1R14A PPP2R2B PSMB8 PSMG3 PYCARD PYGL QSOX1 RAB17 RAB20 RARG RASGRP2 RASL11B RBFOX3 RBPMS RHOG RHOH RIMKLA RMND5B RND2 ROR1 RPUSD4 RRAS2 S100A4 SACK1F SALL2 SALL4 SC5D SCD SCG3 SCGB3A2 SCNN1A SFRP1 SH2D3A SHISA5 SHISA9 SIGIRR SIPA1 SLC16A1 SLC29A1 SLC2A6 SLC38A5 SLC39A14 SLC44A1 SLC50A1 SLC6A6 SLC75A1 SLC7A3 SMARCD2 SMPDL3B SNRPN SOCS1 SORL1 SPATC1L SPRY4 SQLE SRD5A3 STEAP3 SYNE4 TCEAL2 TCF15 TCN2 TEAD4 TENT5B TERF1 TESC TESMIN TFPI2 THY1 TIMP4 TLCD1 TLCD3B TM4SF18 TMC6 TMEM125 TMEM158 TMEM161A TMEM92 TNIP1 TNNT1 TPD52 TPRN TPST2 TRAPPC6A TRIM71 TRIML2 TRIP10 TRNP1 TSPAN17 TUBA4A TUBB2A TUBB2B TUNAR TYRO3 UBTD1 UCKL1 UGP2 UGT3A2 UNC13A USP28 USP44 VASH2 VKORC1 VRTN VSIG10 VSNL1 WDR45B XKR8 ZDHHC22 ZFP42 ZNF322 ZNF581 ZNF770 ZSCAN10 ZSCAN2 ZYX

Column: 13287_2025_4843_MOESM8_ESM.xlsx-RGC_lineages-gene_short_name_2
Genes (61): AASDHPPT AFF4 ARID1B ARMCX3 ASAP2 ATXN7L3B BAZ1A BOD1L1 BORCS7 BTG1 C5orf24 CDH2 CHD4 CHD7 CIRBP CKAP4 CUX1 DST DZIP1 ERBIN FAT3 FOXP1 GOLGA4 GOLIM4 GSTM3 HOOK3 KMT2A MAN1A2 MBNL2 MEST NCALD NELL2 NKAIN4 NR2F1 NRIP1 NUCB2 ODC1 PABPN1 PAK2 PCNX4 PLXDC2 PNRC1 RCN1 RCN2 REST SCAF11 SEC62 SERINC1 SESN3 SLC5A3 SON SREK1 TEAD1 TNRC18 TRIM44 TSPAN3 USP47 VIM YAF2 ZNF148 ZNF536

Column: 13287_2025_4843_MOESM8_ESM.xlsx-RGC_lineages-gene_short_name_3
Genes (74): ADAMTS6 AKAP9 ANKRD12 ANKRD26 ANKRD36C ARGLU1 ARHGAP5 ARRDC3 ASH1L ATF7IP ATRX BBX BNIP3L BOC CD47 CEP290 CHD9 CLIP3 CNTNAP3B COL11A1 COL4A5 CRB2 CREBRF DDX17 EPM2AIP1 FNDC3A GDF11 GOLGA8A GOLGA8B HES1 IGDCC3 IGF2BP2 IL6ST KAT6A KMT2E LNPEP LNPK LUC7L3 MED13L MMRN1 N4BP2L2 NKTR NSD3 P4HA1 PALLD PAXBP1 PCMTD1 PJA2 PLCH1 PNISR PRKAA2 PRRT2 PYGO1 RBM39 REV3L RFX3 SDK2 SHPRH SLITRK5 SOX6 SSBP2 TNRC6B TTC14 TTC28 TUT4 VEGFA VPS13C WASF3 WSB1 ZFP36L1 ZFYVE16 ZNF292 ZNF518A ZNF638

Column: 13287_2025_4843_MOESM8_ESM.xlsx-RGC_lineages-gene_short_name_4
Genes (212): ADSS2 ALKBH7 APP ARF1 ATP1A1 ATP6AP2 ATRAID BLVRB BRI3 BTF3 CALR CAMLG CCNB1IP1 CCNG1 CD151 CD63 CD81 CHID1 CHPF CLN8 CLNS1A CMTM6 COL18A1 COL26A1 COL9A3 COTL1 COX7C CRTAP CSTB CTDSPL CTTN DAD1 DDB2 DDOST DNPH1 DSG2 EBPL EEF1A1 EEF1B2 EEF1D EEF2 EIF1 EIF2S3 EIF3F EIF3H EIF3L EIF3M EIF4B EVA1B FAU FKBP2 FLNA FLNB FTL GANAB GLG1 GNAI2 GPAA1 GPM6B GRN HACD3 HEBP1 HEXB HIGD2A HINT1 HM13 HNRNPA1 HNRNPA1L3 HSPA5 HSPB1 IER2 IQGAP1 ITPR2 JAGN1 KDELR1 KDM5B LAMP1 LAPTM4A LMAN2 LTA4H LYRM4 MAP2K2 MBOAT7 MESD MGAT4B MPG MSN MYDGF MYH9 MYL6B MZT2A NACA NECTIN2 NEU1 NME3 NOP53 NPC2 NPTN OCIAD1 OLA1 OSTC OXA1L P4HB PABPC1 PAWR PCBD1 PDIA3 PDIA4 PDIA6 PDXK PGLS PGRMC1 PHACTR2 PHLDA3 PIGT PPIB PRCP PRDX6 PUF60 QPRT RACK1 REEP5 RNF7 RPL10 RPL10A RPL11 RPL12 RPL13 RPL14 RPL15 RPL17 RPL18 RPL18A RPL19 RPL24 RPL26 RPL28 RPL29 RPL3 RPL4 RPL41 RPL5 RPL7A RPL8 RPL9 RPLP0 RPLP1 RPN1 RPN2 RPS10 RPS12 RPS13 RPS16 RPS18 RPS2 RPS27A RPS27L RPS3 RPS3A RPS4X RPS4Y1 RPS5 RPS6 RPS7 RPS9 RPSA RRBP1 S100A13 SEC11A SEC11C SEMA6A SERINC5 SERPINH1 SHC1 SLC25A3 SLC38A1 SLC38A2 SLC3A2 SLC7A8 SMIM20 SNRPD2 SOX2 SPATS2L SPCS2 SPINT2 SPTBN1 SSR2 SSR3 SSR4 ST13 SURF4 SYPL1 TIMP1 TMBIM6 TMED3 TMED9 TMEM132B TMEM14C TMEM256 TMEM50A TOMM20 TOMM7 TPM2 TPT1 UBA52 UBXN1 UFC1 VAT1 VCL XBP1 ZBTB44 ZIC2

Column: 13287_2025_4843_MOESM8_ESM.xlsx-RGC_lineages-gene_short_name_5
Genes (190): ADCYAP1 ADGRG1 AFAP1 ALK AMER2 ANK2 ANK3 ANKS1B APC2 ASIC4 ATCAY ATOH7 ATP1A3 BAALC BARHL2 BASP1 BCL11B C11orf96 C1QL1 CABP7 CADPS CAMK2N1 CCDC141 CCSER1 CDKN2D CELF3 CELF4 CHGB CHRNA3 CHRNB3 CLDN5 CNTN2 CORO2B CPLX2 CREG2 CRMP1 CXCR4 DCC DCLK1 DCX DLL3 DLL4 DLX1 DLX2 DLX5 DLX6 DNER DPYSL2 DUSP8 EBF1 EBF2 EBF3 ELAVL2 ELAVL3 ELAVL4 ENC1 ENO2 EOMES EYA2 FEZ1 FNDC5 FSTL5 GABBR2 GAD2 GADD45A GADD45G GAP43 GDAP1L1 GNAO1 GNG2 GNG3 GPC2 GREM2 GRIA2 HES6 HEY1 INA INSM1 ISLR2 KALRN KCTD16 KIF19 KIF5A KIF5C KIFAP3 KLF7 KLHDC8A KLHL35 L1CAM LDB3 LHX1 LHX5 LMO2 LRRN3 MAP1A MAP2 MAP4K4 MAP6 MAPK8IP2 MAPT MDGA1 MLLT11 MYO16 MYT1 MYT1L NCAN NDRG4 NEFL NEFM NEUROD1 NEUROD4 NEUROG1 NFASC NHLH1 NHLH2 NMNAT2 NOVA2 NRCAM NRG1 NRN1 NRSN1 NRXN1 NRXN3 NSG2 OLFM1 OLIG2 ONECUT1 ONECUT2 ONECUT3 OTP PAK3 PAPPA PCBP4 PCSK1N PCSK2 PEX5L PGM2L1 PKIA POU2F2 POU3F4 POU4F2 POU6F2 PPP1R1A PRDM8 PRPH RASD1 RGMB RGS16 ROBO2 RPH3A RTN1 RUNDC3A RUNX1T1 SCN3A SCN3B SCRT2 SEZ6L SLC17A6 SLC18A2 SLC32A1 SLC6A1 SLIT1 SMIM18 SNAP25 SOX4 SP9 SRRM3 SRRM4 SSTR2 ST18 STMN2 STMN4 SYP SYT4 SYT5 SYT7 TAC1 TAGLN3 TBR1 TMEM59L TMOD2 TP53I11 TRH TTC9B TUBA1A UNCX VSX1 XKR7 ZBTB18 ZNF804A

Column: 13287_2025_4843_MOESM8_ESM.xlsx-RGC_lineages-gene_short_name_6
Genes (112): ABCE1 ALDH7A1 ALG8 ARPC5 ATP5MK ATP5PF ATP6V1F ATP6V1G1 BBLN BZW1 C11orf58 C1orf122 CAMTA1 CIAO2B CNBP COX6B1 COX7A2 COX7B COX8A COXFA4 CTNNA1 CXXC5 DDX46 DHX33 DYNLL1 DYNLT1 EIF1AX EIF3A EIF4G1 EIF5 ENY2 EPRS1 ERH GMPS GNAS GNG5 GPX4 GTF2A2 GUK1 GULP1 H3-3A HDAC2 HNRNPAB HNRNPC HNRNPK HSBP1 HSPH1 KHDRBS1 KNOP1 KPNB1 LAMTOR5 LARP1 MAP1LC3B MARCKSL1 MORF4L1 MRFAP1 MRPS21 MRPS6 MYH10 NAP1L4 NBDY NDUFA11 NDUFA6 NDUFAF8 NDUFB11 NDUFB2 NDUFB4 PDCD5 POLR2G POLR2J POLR2L PRDX2 PRPF40A PTP4A2 RBM3 RBX1 RTN4 SEC61B SEC61G SERF2 SF3B2 SKP1 SLTM SMARCA4 SMARCC1 SNRPE SNRPG SNX3 SOD1 SRP14 SRP9 SRPK1 SRSF3 SRSF9 STMN1 SUMO2 TBCA THRAP3 TIMM8B TMA7 TMEM230 TMSB10 TMSB4X TPM4 TRIR UBA2 UQCC2 UQCR10 UQCR11 WASF2 YWHAE YWHAQ

Column: 13287_2025_4843_MOESM8_ESM.xlsx-RGC_lineages-gene_short_name_7
Genes (80): ADAMTS18 ALDH1A1 ARL4A ARL4C ARL6IP5 BMP7 CAST CCL2 CCN1 CCND1 CD99 CLDN1 CNTNAP2 COL4A1 COL4A2 COL9A2 COLEC12 CPE CRIM1 DCBLD2 DCT DNAJC1 DSEL EFNA5 ENTPD4 FBN1 FBN2 FGFR2 FZD1 GAS1 GJA1 GRIA4 HSD17B2 HTRA1 ID3 IGFBP5 IGFBP7 KIAA1217 KMO LRATD2 MAB21L2 MITF MXRA7 NBEA NID1 NR2F2 OLFM3 PAG1 PCDH9 PCYOX1 PMEL PTPRD RBMS1 RBP1 RHOBTB3 S100A6 SCARB2 SCD5 SCUBE3 SEMA3E SLIT2 SNCA SPARC SUCO SYNPR SYT1 TCF25 TFEC TLE4 TMEFF2 TPBG TRPM3 TSC22D1 TXNIP TYRP1 WLS WNT5A ZFP36L2 ZIC1 ZNF503

Column: 13287_2025_4843_MOESM8_ESM.xlsx-RGC_lineages-gene_short_name_8
Genes (422): ABRACL ACAA2 ACAT2 ACLY ACOT13 ACOT7 ADISSP ADSL AEN AHCY AIF1L AIFM1 AK2 AKIRIN1 AKR1A1 AKT1S1 ALDH16A1 ALDH1B1 ALG3 ANKS6 AP1S2 AP2M1 AP2S1 APEH APH1A APRT ARF3 ARL2 ARPC1B ARPC4 ATF4 ATG101 ATIC ATP1B3 ATP5F1A ATP5F1D AUP1 BABAM1 BAX BCAP31 BCL2L12 BCR BFAR BOP1 BSG C1QBP CAD CARHSP1 CARM1 CCDC85B CCDC86 CD320 CDCA7L CHCHD10 CIB2 CINP CLPP CMAS CNN2 CNPY2 CNPY3 COA4 CORO1B COX5A CTBP2 CTDNEP1 CYB5A CYC1 DAZAP1 DCPS DCUN1D5 DDT DDX54 DENND10 DEXI DFFA DIMT1 DNPEP DPAGT1 DPP3 DUSP23 EBP ECH1 ECSIT EHD4 EI24 EIF2AK4 EIF3B EIF3D EIF3G EIF3K EIF4A1 EIF4H EIF5AL1 ELAC2 EMC6 EMD ENHO EPN1 ERG28 ERP29 EXOSC5 FAAP20 FAM174C FARSA FASTKD4 FBL FDFT1 FDPS FHL2 FKBP1A FKBP4 FKBP8 FSCN1 FUOM G6PC3 G6PD GADD45GIP1 GAPDH GCAT GCSH GEMIN7 GET3 GFER GID8 GLA GLDC GMPR2 GPS1 GRPEL1 GRSF1 GSTO1 GSTZ1 H2AJ HDAC3 HMBS HMGA1 HSP90AB1 IMP3 IMP4 IMPA2 IMPDH1 IMPDH2 INTS11 INTS13 IPO4 IRF3 ISCA1 ISOC2 KARS1 KCMF1 KLHDC3 LAGE3 LAMTOR1 LAPTM4B LCMT1 LDHB LEFTY1 LIMD2 LITAF LPCAT3 LRRC47 LSM12 LSM2 LTAP1 LYPLA2 M6PR MAD2L2 MAPKAPK3 MCRIP2 MDH2 MDN1 METAP1 MFHAS1 MGAT1 MIX23 MLEC MLF2 MLST8 MOB4 MPDU1 MPST MRM3 MRPL10 MRPL11 MRPL12 MRPL14 MRPL17 MRPL28 MRPL32 MRPL34 MRPL37 MRPL4 MRPL44 MRPL45 MRPS12 MRPS15 MRPS16 MRPS18A MRPS18B MRPS2 MRPS27 MRPS34 MRPS35 MRPS9 MSRB1 MTA3 MTCH1 MTCH2 MTHFD1 MTHFD1L MTHFD2 MTHFS MTMR14 MTX1 MVD MYBBP1A MYC MYL9 NAA10 NABP2 NAMPT NANS NARF NCBP2AS2 NCLN NDUFA9 NDUFB9 NDUFS2 NDUFV1 NELFB NHERF1 NME4 NOB1 NOC2L NOSIP NPM1 NPM3 NR2F6 NT5C NTHL1 OAZ2 OCIAD2 ORAI1 PACSIN3 PAICS PCK2 PDCD2 PDCD2L PDHB PDPN PELO PEPD PES1 PFN1 PHB1 PHB2 PHGDH PIH1D1 PIP4P2 PIR PKIB PKN1 PLCB3 PLEKHJ1 PMF1 PMPCA PNKP POLDIP2 POLR1D POLR2E POLR2H POLRMT PPAN PPP1CA PPP1CC PPP2R1A PPT1 PQBP1 PRDX1 PRDX4 PRELID1 PRR13 PSMA2 PSMB5 PSMD3 PTGES2 PUSL1 PYCR1 PYM1 RAB13 RAB34 RABAC1 RAC3 RALA RARRES2 RBCK1 RBPMS2 RDH11 RER1 REX1BD REXO2 RHOT2 RITA1 RNF126 RNF167 RPL22L1 RPL39L RPS19BP1 RPS6KA1 RPUSD1 RPUSD3 RUSC1 SAV1 SDHAF1 SELENOW SEPHS1 SEPHS2 SERP1 SFT2D1 SHISAL2B SHKBP1 SHMT2 SIGMAR1 SINHCAF SLC1A5 SLC25A1 SLC25A26 SLC25A38 SLC25A39 SLC25A5 SLC25A6 SLC27A5 SLC33A2 SLC39A1 SLC52A2 SLC5A6 SLX9 SMCO4 SMS SNAPC2 SND1 SNRPA SNX5 SORD SPAG7 SPNS1 SRM SS18L2 SSU72 STK24 STK25 STOML2 SUCLA2 SURF1 SYNGR1 TAF9 TALDO1 TARBP2 TCEAL8 TCF7L1 TECR TGIF1 THAP11 THAP4 THOC6 TIMM13 TIMM50 TKT TLE5 TMED2 TMEM141 TMEM147 TMEM177 TMEM183A TMEM205 TMEM208 TMEM223 TMUB1 TMX2 TNFAIP8 TNIP2 TOMM22 TOP1MT TRABD TRAF4 TRAF7 TRAP1 TRIAP1 TRIM28 TRIP6 TRMT1 TSPAN4 TTC39C TTLL12 TUFM TWF2 UBAC1 UCHL1 UCHL3 UQCRC1 UQCRH URM1 USO1 VARS1 VASP VCF1 VPS51 WDR1 WDR18 WDR74 YARS2 YBX3 YDJC YIF1A ZC3HAV1 ZDHHC12 ZFYVE21 ZNF511 ZNF593 ZNF787 ZPR1

Column: 13287_2025_4843_MOESM8_ESM.xlsx-RGC_lineages-gene_short_name_9
Genes (87): ABAT AKAP6 AKT3 APLP1 ARHGAP21 ARK2C ASCL1 BAZ2B BCL7A BTG2 C14orf132 CADM1 CDKN1C CELF2 CEP170 CNTFR CPEB4 CRIP2 CSRNP3 CXXC4 DAAM1 DACH1 DDX5 DICER1 DPYSL5 FXYD6 GPM6A GTF2I HIPK2 IER5L JUND KDM6B KIDINS220 KIF1B KIF3A KLHL24 KMT2C LCOR LHX2 LSAMP LY6H MAP1B MAPK10 MARCKS MEIS2 MEX3A MIB1 MSI1 MTSS1 NCAM1 NICOL1 NLRP1 NREP PCDH17 PHC2 PHYHIPL PLXNC1 PRRC2B RASA4 RND3 RUFY3 SENP7 SESTD1 SLC8A1 SORBS2 SOX11 SPAG9 SRGAP3 SRSF5 SYT11 TCAF1 TCF4 TERF2IP TSPAN18 TSPYL4 TTC3 VAMP2 ZBTB20 ZBTB41 ZEB1 ZFHX3 ZFHX4 ZKSCAN1 ZMAT1 ZMIZ1 ZNF428 ZRANB2

Column: 13287_2025_4843_MOESM8_ESM.xlsx-RGC_lineages-gene_short_name_10
Genes (400): AAMP AARS1 AATF ABCF1 ACOT9 ADI1 ADRM1 AGPAT5 AHSA1 AIMP2 AKR1B1 ALYREF AMD1 ANKRD9 ARMC6 ARPC5L ASNS ATAD3A ATG3 ATP5MC1 AUNIP AURKAIP1 BANF1 BID BOLA3 BRIX1 BUD23 BYSL C14orf119 CACYBP CARS1 CCDC137 CCNC CCNE1 CCT3 CCT5 CCT6A CCT7 CCZ1 CDC123 CDC37 CDC6 CDK4 CDT1 CEBPZ CENPX CHCHD3 CHEK2 CHTOP CLIC4 CLPTM1L CMSS1 CNDP2 COA1 COA6 COASY COMMD4 COPS3 COQ2 CPSF3 CSE1L CSNK1G2 CTPS1 CYCS DAXX DBI DCAF13 DCTPP1 DDX21 DDX39A DESI2 DKC1 DNAJC2 DNAJC7 DPH2 DPM2 DRG1 DSCC1 DUT EBNA1BP2 ECI1 EEF1E1 EEF2KMT EIF2S1 EIF2S2 EIF4A3 EIF4E EIF4EBP1 EIF5A EIF6 ELOF1 ELP5 EMC8 EMG1 ENOPH1 ENSA ENTR1 ERAL1 ERI3 ETF1 EXOSC1 EXOSC3 EXOSC4 FABP5 FEN1 FIBP FLAD1 FTSJ3 G3BP2 GART GCDH GFUS GGCT GLO1 GLRX3 GNL3 GNPNAT1 GOT1 GOT2 GPATCH4 GPN3 GPT2 GRK6 GRWD1 GSPT1 GTPBP4 GTPBP6 HACL1 HAUS1 HAUS7 HESX1 HMGN1 HMOX2 HNRNPF HNRNPM HPRT1 HSD17B10 HSD17B4 HSP90AA1 HSPA4 HSPA8 HSPA9 HSPBP1 HSPD1 HSPE1 IARS1 ICMT IDH1 IFRD2 IFT25 ILF2 IMMT IPO5 ISCA2 ITPA JADE1 JPT1 LAS1L LRR1 LRRC59 LSM10 LSM3 LSM4 LSM6 LTV1 LYAR LYPLA1 MAEA MAF1 MAGOH MAGOHB MALSU1 MCM3 MCM5 MCRS1 MDH1 MEA1 MIIP MRPL13 MRPL15 MRPL16 MRPL18 MRPL27 MRPL3 MRPL36 MRPL47 MRPL50 MRPL58 MRPS17 MRPS23 MRPS26 MRPS7 MRTO4 MSH2 MYBL2 NAA50 NAE1 NAXE NDUFAF2 NDUFAF4 NDUFS3 NELFE NHP2 NIF3L1 NIFK NIP7 NLN NME1 NMRAL1 NOC4L NOL11 NOLC1 NOP16 NOP56 NOP58 NOPCHAP1 NQO1 NRBP1 NSMCE4A NT5DC2 NTMT1 NUDC NUDT1 NUDT15 NUDT5 ORC1 PA2G4 PABPC4 PAK1IP1 PARL PARP1 PBDC1 PDCD10 PDHA1 PELP1 PFAS PFDN6 PGAM5 PGD PGP PHF20 PHF5A PIM1 PITHD1 PKMYT1 PLEKHB2 PNO1 PNP POLD2 POLR1F POLR1G POLR2C POLR3K POP7 PPAT PPIA PPID PPIF PPIH PPIL1 PPM1G PPRC1 PRCC PRIM2 PRMT1 PRMT5 PRPS1 PSAT1 PSMA3 PSMA5 PSMB2 PSMB3 PSMB6 PSMC3 PSMC4 PSMC5 PSMD1 PSMD11 PSMD13 PSMD14 PSMD2 PSMD6 PSMD7 PSME2 PSME3 PSMG1 PSPH PTBP1 PTGES3 PTMA PUS1 PWP1 QDPR RABL6 RALY RAN RANBP1 RARS1 RBM17 RBM8A RCC1 RFC2 RMI2 RNASEH1 RNPS1 RPA3 RPF2 RPL7L1 RPP30 RRP1 RRP1B RRP36 RRP7A RRP9 RRS1 RUVBL1 RUVBL2 SAAL1 SAC3D1 SAE1 SCO1 SDF2L1 SDHD SERBP1 SET SF3A3 SF3B4 SIRAL1 SIVA1 SMIM12 SNRNP25 SNRNP40 SNRNP70 SNRPA1 SNRPB SNRPC SNRPD1 SNRPD3 SRSF2 SRSF7 SSB SSBP1 SSRP1 STARD7 STIP1 SURF2 TARS1 TCOF1 TCP1 TEDC2 THOP1 THYN1 TIMCC TIMM10 TIMM22 TIMM44 TIMM8A TIMMDC1 TMEM11 TMEM126B TMEM97 TOMM40 TP53 TP53I3 TPM3 TSFM TSR1 TUBA1C TUBB TUBB6 TUBG1 TUSC2 TXNDC17 UBE2F UBE2I UBE2N UFD1 UNG UQCC3 UROD USB1 UTP11 UTP18 UTP4 VCP VDAC3 WARS1 WDR4 WDR43 WDR46 WDR77 XRCC5 XRCC6 YARS1 YBX1 YTHDF2 YWHAH ZCCHC17 ZNRD2 ZWILCH

Column: 13287_2025_4843_MOESM8_ESM.xlsx-RGC_lineages-gene_short_name_11
Genes (277): ACBD6 ACP1 ACTB ACTG1 ADH5 ALDH9A1 ANAPC11 ANAPC15 ANXA5 ANXA7 APEX1 ARF5 ARL6IP4 ARPC1A ARPC2 ARPC3 ATP5F1B ATP5F1C ATP5IF1 ATP5MC3 ATP5MF ATP5PB ATP5PD ATP5PO ATP6V0B ATP6V0E1 ATP6V1D ATXN10 BEX3 BLOC1S1 BOD1 BRK1 BUD31 BZW2 C19orf53 CALM1 CAP1 CAPNS1 CAPZB CCDC124 CCT2 CCT4 CCT8 CDC26 CDK2AP1 CDK2AP2 CFL1 CHCHD1 CHMP2B CIAPIN1 CIB1 CISD1 CISD2 CLIC1 CLTA CNIH4 COPE COPRS COPS5 COPS6 COX4I1 COX5B COX6A1 CSNK2B CSRP2 CUTA DCTN2 DCXR DGCR6L DGUOK DMAC1 DNAJB6 DNAJC19 DNAJC8 DPH3 DPY30 DRAP1 DSTN ECHS1 ECI2 EDF1 EIF3I EIF4E2 ELOC EMC4 ENDOG EXOSC7 FERMT2 FIS1 FKBP3 FTH1 GDI2 GHITM GLRX5 GORASP2 GSTP1 GTF3A GTF3C6 HAX1 HDDC2 HIKESHI HRAS IDH3B ISCU JTB LAMTOR2 LAMTOR4 LRRC42 LRRFIP1 LSM7 MANBAL MCUR1 METTL26 METTL5 MGST3 MICOS10 MIEN1 MMADHC MPLKIP MRPL2 MRPL20 MRPL21 MRPL22 MRPL23 MRPL41 MRPL43 MRPL51 MRPL52 MRPL54 MRPL55 MRPL57 MRPS18C MRPS33 MYG1 MYL12A MYL12B MYL6 NARS1 NDUFA10 NDUFA13 NDUFA8 NDUFAB1 NDUFB10 NDUFB6 NDUFB7 NDUFB8 NDUFC2 NDUFS5 NDUFS6 NDUFS7 NDUFS8 NDUFV2 NEDD8 NOL7 NOP10 NTAN1 NTPCR NUBP2 NUTF2 OAZ1 PAFAH1B3 PARK7 PCBP1 PCMT1 PDAP1 PDCD6 PEBP1 PFDN2 PFDN4 PIN1 POLE4 POLR2F POLR2I POMP POP5 PPA1 PPP1R14B PPP4C PRDX3 PRDX5 PRPF31 PSMA1 PSMA4 PSMA7 PSMB1 PSMB4 PSMB7 PSMC1 PSMC2 PSMC6 PSMD4 PSMD8 PSMG2 RAB11A RAB5IF RAB7A RAC1 RBM42 RGS5 RHOA RNASEH2C RNF114 RNF181 RNF5 RPL36AL RRAGA RSL1D1 RSL24D1 RTCB RTRAF SAMM50 SAP18 SCAND1 SDHC SEC13 SELENOH SEM1 SF3B5 SF3B6 SH3BGRL3 SLC25A11 SLC25A4 SLIRP SNF8 SNRPF SNU13 SNX17 SPCS1 SRA1 SRI SSNA1 STRAP STUB1 SUB1 SUGT1 SUMO1 SUPT4H1 SWI5 TAF10 TBCB THOC7 TIMM17B TM2D2 TMEM14B TMEM160 TMEM167A TMEM203 TRAPPC1 TRAPPC2L TRAPPC4 TRMT112 TSLIG1 TTC1 TXN TXNDC12 TXNL1 TXNL4A UBB UBE2D2 UBE2D3 UBE2L3 UBE2M UBE2V2 UQCRC2 UQCRFS1 VDAC1 VDAC2 VPS25 VPS29 XRN2 XTBD1 YWHAB ZDHHC3 ZFAND6 ZNHIT1 ZNHIT3 ZNRF1

Column: 13287_2025_4843_MOESM8_ESM.xlsx-RGC_lineages-gene_short_name_12
Genes (147): ACKR3 ADGRL3 AHR AKAP12 ALDH1A3 AMIGO2 APBA1 APCDD1 BMERB1 BMPR1B CACNA2D1 CADM2 CALCOCO1 CASZ1 CBLN2 CCDC34 CDH11 CDH20 CDH6 CDH7 CDK6 CDON CEMIP2 CLEC18A CLEC18B CLEC19A CLRN1 CLU COL13A1 COL2A1 COLGALT2 CP CPAMD8 CRABP1 CRB1 CTNNA2 CYP1B1 DAPL1 DIO3 DIPK1C DKK3 DOC2B DTX4 EFHD2 EGFR ELFN1 ELP4 EML1 EPB41L3 EPHB2 ERICH5 FAM13C FGF9 FIGN FLRT3 FOXP2 FRRS1L FZD5 GPR37 GYG1 HIF1A HLF HMX1 HOMER2 ID1 ID2 ILDR2 INPP5F LEFTY2 LGR4 LGR5 LHX9 LMAN1 LPGAT1 LRP1B LRP2 LRP5 MAB21L1 MAF MAFB MAGI3 MAML2 MAN1A1 MDFIC MED12L MEIS1 METRN MGARP MRC2 MSI2 MYB NBL1 NECAB2 NUDT4 PAX2 PAX6 PCDH19 PCDH7 PDLIM5 PIK3R1 PKDCC PLEKHG1 PLPP3 PRLR PRPSAP1 PRSS23 PTH2 PXDN RAB31 RASSF4 RAX RDH10 RELN RNF180 RORB S1PR3 SAMD11 SELENOP SEMA3A SEMA5A SFRP2 SH3BGRL2 SIX3 SIX6 SMAD2 SMAD9 SORCS1 SORCS2 SPARCL1 SPHK1 SPOCK1 TBC1D9 TBX2 TCF12 TENM3 TFDP2 TGFB2 TOX UNC5C VSX2 XKR4 ZBTB16 ZEB2 ZHX1 ZNF385A ZNF385D ZNF608

Column: 13287_2025_4843_MOESM8_ESM.xlsx-RGC_lineages-gene_short_name_13
Genes (198): ADD3 ANLN ANP32E ARHGAP11A ARHGEF39 ARL6IP1 ASF1B ASPM AURKA AURKB BIRC5 BLM BUB1 BUB1B BUB3 C21orf58 CALM3 CCNA2 CCNB1 CCNB2 CCNF CDC20 CDC25A CDCA2 CDCA3 CDCA4 CDCA5 CDCA7 CDCA8 CDK1 CDKN3 CENPA CENPE CENPF CENPH CENPK CENPM CENPN CENPU CENPV CENPW CHAF1A CHEK1 CIP2A CIT CKAP2 CKAP2L CKS1B CKS2 CLSPN CTNNAL1 DEK DEPDC1 DEPDC1B DHFR DIAPH3 DLGAP5 DNMT1 DTL DTYMK E2F1 ECT2 EMC9 ESCO2 EXOSC8 FANCD2 FANCI FBXO5 FOXM1 FOXN4 FUS G3BP1 GINS2 GINS4 GMNN GTSE1 H2AX H2AZ1 H2AZ2 HACL2 HAT1 HDGF HELLS HJURP HMG20B HMGB1 HMGB2 HMGB3 HMGN2 HMMR HNRNPA2B1 HNRNPA3 HNRNPD INCENP KIF11 KIF14 KIF15 KIF20A KIF20B KIF22 KIF23 KIF2C KIF4A KIFC1 KNL1 KNSTRN KPNA2 LIG1 LMNB1 LMNB2 LSM5 MAD2L1 MAZ MCM10 MCM2 MCM4 MCM6 MCM7 MELK MGME1 MIS18A MIS18BP1 MKI67 MND1 MXD3 MZT1 NASP NCAPD2 NCAPG NCAPH NDC80 NUCKS1 NUCLEOLIN NUDCD2 NUF2 NUP37 NUSAP1 OIP5 ORC6 PARPBP PBK PCLAF PCNA PIF1 PIMREG PLIN3 PLK1 POC1A POLD1 PPP1R35 PRC1 PRR11 PSIP1 PSRC1 PTTG1 RACGAP1 RAD51AP1 RANGAP1 RBMX RFC4 RHEB RNF26 RPA1 RPA2 RRM1 RRM2 RTKN2 SACK1D SAPCD2 SFPQ SGO1 SGO2 SKA3 SLBP SMC2 SMC3 SMC4 SPAG5 SPC24 SPC25 SRSF10 SUPT16H SYNCRIP TACC3 TK1 TOP2A TPX2 TTK TUBA1B TUBB4B TYMS UBE2C UBE2S UBE2T UHRF1 VRK1 WDHD1 ZWINT

Column: 13287_2025_4843_MOESM8_ESM.xlsx-RGC_lineages-gene_short_name_14
Genes (30): ACTC1 AHNAK ANKRD1 ANXA1 ANXA2 ANXA3 ARHGAP29 BCAM CALD1 CAV1 CAVIN1 CCN2 CLDN4 COL12A1 COL1A2 COL5A2 DSC2 DSP FSTL1 GPC3 ITGA6 LGALS3 PDGFC SERPINE2 TAGLN TAGLN2 TCIM TFAP2A TNC TPM1

Column: 13287_2025_4843_MOESM8_ESM.xlsx-RGC_lineages-gene_short_name_15
Genes (26): ASXL1 CCDC14 CCDC88A CEP126 CEP78 COL9A1 FAM227A FRMD4B GOLGB1 HNRNPR HP1BP3 KIF5B MYEF2 NSD2 ODF2L PCM1 PDCD4 PHF3 PHIP PKN2 PRTG RDX TBL1XR1 TPPP3 ZBTB10 ZNF704

Column: 13287_2025_4843_MOESM8_ESM.xlsx-RGC_lineages-gene_short_name_16
Genes (109): ACTN1 AK4 ALDOC ARHGEF19 ARHGEF35 ARLN BNIP3 C1GALT1 CAPG CAPN1 CD24 CD40 CD9 CDH1 CDH3 CLDN3 CLDN6 CLDN7 COL6A2 CRABP2 CRB3 CTSV DARS1 DDIT4 EMB ENO1 EPCAM EPS8L2 ERBB3 ESPN ESRP1 ETS2 EZR F11R FAM162A FBLIM1 FBLN1 FBXO2 FERMT1 GALNT3 GPI HCFC1R1 HEBP2 HILPDA HLA-E HOOK2 ICA1 IER3 IGFBP2 KCNG1 KCNK6 KDF1 KRT19 KRT8 LY6E MAL2 MARVELD2 MARVELD3 MBP MMP2 MYO10 NAV2 NMB NRP2 OBSL1 OLFM2 PDLIM1 PERP PGK1 PHLDA2 PKM PKP3 PLCXD1 PLS3 PLSCR1 PMAIP1 PRSS8 PTN RAB25 RAB3B RBM47 S100A10 S100A11 S100A16 SAT1 SEZ6L2 SLC16A3 SLC2A1 SLC2A3 SLC35F2 SLC7A5 SPINT1 SPRY1 ST14 STC1 STC2 STOM STX3 STXBP2 TMEM238 TNFRSF12A TPI1 TSPO TSTD1 TTC9 UPP1 VAMP8 WDR54 WFDC2

Column: 13287_2025_4843_MOESM8_ESM.xlsx-RGC_lineages-gene_short_name_17
Genes (52): APELA BARX1 BST2 COBL COXFA4L2 CUZD1 CYP26A1 DCPH1 DHRS3 FOXB1 GBX2 GLB1L3 GRID2 GUCA1A HHEX HLA-B HPN IFITM1 IGF2BP3 IRX1 IRX2 KCNK12 MT1X NANOG NKX1-2 NMU NODAL NPTX1 OLFML3 OLIG3 PDGFA PITX2 PLAAT3 PLPP1 PPP1R1B PRAC1 PRAC2 PYDC1 RABGAP1L RIPPLY3 RPP25 SALL3 SYT6 TBX1 TSGA10IP UGT8 UPK1A USP9X UTF1 VENTX VIPR2 ZNF296

Column: 13287_2025_4843_MOESM8_ESM.xlsx-RGC_lineages-gene_short_name_18
Genes (145): ADAM11 ADAMTS5 ARX ATAD2 ATAD5 ATP5MC2 BHMT BRCA1 BRCA2 CACNA1A CBX5 CD163L1 CD82 CKB COMMD6 CREB5 CRYAB CRYBB3 CTNND2 DLK1 DLL1 EFNB2 EGR1 EIF3E EMX2 EPHA3 EPHA4 FABP7 FADS1 FEZF1 FEZF2 FOS FOSB FOXE3 FOXG1 FZD3 GAS2 GFRA1 GLI3 H1-2 H1-4 H1-5 H2AC12 H2AC20 H3C2 H3C8 H4C3 HES4 HES5 HMGA2 ID4 INTU ISL1 ITGB8 JUN KLHL40 LIM2 LIMCH1 LIX1 LMO3 LPAR3 MPPED2 NAP1L1 NAV1 NAV3 NTRK1 PCP4 PDGFRA PITX3 PLP1 POU3F3 POU4F1 POU4F3 PPP1R17 PRDM16 PRKDC PROX1 PSD3 PTPRZ1 QKI RAB11FIP2 RASGRP1 RGS10 RPL13A RPL21 RPL22 RPL23 RPL23A RPL27 RPL27A RPL30 RPL31 RPL32 RPL34 RPL35 RPL35A RPL36 RPL36A RPL37 RPL37A RPL38 RPL39 RPL6 RPL7 RPLP2 RPS11 RPS14 RPS15 RPS15A RPS17 RPS19 RPS20 RPS21 RPS23 RPS24 RPS25 RPS26 RPS27 RPS28 RPS29 RPS8 RTN4RL2 SAMD5 SETBP1 SHOX2 SIX1 SNCG SOX1 SOX3 SOX5 SOX9 SRD5A2 SST SYNE2 TFAP2B THSD7A THSD7B TLX2 TLX3 TMPO TRMT9B TTYH1 USP1 VCAN XRCC2
